Source: Rummagene, which extracts columns of genes from supplementary tables. Genes are given as human symbols even where the study used another organism, and not in the table's order.

Genes (7): IKBKE NFATC1 NFKBIZ RUNX1 TIPE2 TLR2 VPS35L
Column: Data_Sheet_1.xlsx-S6-Unnamed_876
Caption: = 125 and GSE57495 (n = 63), were utilized as the external validation cohorts (**Supplementary Table S1**)  Click here for additional data file

Genes (7): CDK13 NFATC2 NLRX1 PSMD1 SFTPD SOCS5 TLR3
Column: Data_Sheet_1.xlsx-S6-Unnamed_877
Caption: = 125 and GSE57495 (n = 63), were utilized as the external validation cohorts (**Supplementary Table S1**)  Click here for additional data file

Genes (7): CBFA2T3 CD59 GSDMD NFATC3 PSMD2 TLR4 WIPF3
Column: Data_Sheet_1.xlsx-S6-Unnamed_878
Caption: = 125 and GSE57495 (n = 63), were utilized as the external validation cohorts (**Supplementary Table S1**)  Click here for additional data file

Genes (7): ACTG1 CLEC7A LRRC14 NFE2 PSMD3 RUNX3 TNIP3
Column: Data_Sheet_1.xlsx-S6-Unnamed_879
Caption: = 125 and GSE57495 (n = 63), were utilized as the external validation cohorts (**Supplementary Table S1**)  Click here for additional data file

Genes (7): ALPK1 CBFB FERRY3 NFE2L2 PUM1 SERPING1 SHH
Column: Data_Sheet_1.xlsx-S6-Unnamed_880
Caption: = 125 and GSE57495 (n = 63), were utilized as the external validation cohorts (**Supplementary Table S1**)  Click here for additional data file

Genes (7): CD74 NFKB1 P2RY12 PGLYRP4 SOCS1 TLR5 ULBP2
Column: Data_Sheet_1.xlsx-S6-Unnamed_881
Caption: = 125 and GSE57495 (n = 63), were utilized as the external validation cohorts (**Supplementary Table S1**)  Click here for additional data file

Genes (7): CD177 CD79A HYAL2 NFKBIA RASAL3 TSPAN6 ULBP1
Column: Data_Sheet_1.xlsx-S6-Unnamed_882
Caption: = 125 and GSE57495 (n = 63), were utilized as the external validation cohorts (**Supplementary Table S1**)  Click here for additional data file

Genes (7): ACTN1 C1QA CD79B NFKBIL1 PSMD7 SKP1 ZBP1
Column: Data_Sheet_1.xlsx-S6-Unnamed_883
Caption: = 125 and GSE57495 (n = 63), were utilized as the external validation cohorts (**Supplementary Table S1**)  Click here for additional data file

Genes (7): CD81 COLEC12 NME1 RIPK1 SLC44A2 TNF WNK1
Column: Data_Sheet_1.xlsx-S6-Unnamed_884
Caption: = 125 and GSE57495 (n = 63), were utilized as the external validation cohorts (**Supplementary Table S1**)  Click here for additional data file

Genes (7): CFHR5 MATR3 NME2 PSMD11 SFTPA1 TNFAIP3 TNFSF13
Column: Data_Sheet_1.xlsx-S6-Unnamed_885
Caption: = 125 and GSE57495 (n = 63), were utilized as the external validation cohorts (**Supplementary Table S1**)  Click here for additional data file

Genes (7): C1QB CAMK2A NONO PSMD12 SLC11A1 TESPA1 TNFSF9
Column: Data_Sheet_1.xlsx-S6-Unnamed_886
Caption: = 125 and GSE57495 (n = 63), were utilized as the external validation cohorts (**Supplementary Table S1**)  Click here for additional data file

Genes (7): BMX CNOT4 ELMO1 PABPC4 PSMD13 TNFRSF1B TRIM11
Column: Data_Sheet_1.xlsx-S6-Unnamed_887
Caption: = 125 and GSE57495 (n = 63), were utilized as the external validation cohorts (**Supplementary Table S1**)  Click here for additional data file

Genes (7): C1QC CAMK2B CD164 GAB2 NOTCH1 POLR3D PTAFR
Column: Data_Sheet_1.xlsx-S6-Unnamed_888
Caption: = 125 and GSE57495 (n = 63), were utilized as the external validation cohorts (**Supplementary Table S1**)  Click here for additional data file

Genes (6): C1R NOTCH2 PSMD6 RIPK2 SPN TRIM8
Column: Data_Sheet_1.xlsx-S6-Unnamed_889
Caption: = 125 and GSE57495 (n = 63), were utilized as the external validation cohorts (**Supplementary Table S1**)  Click here for additional data file

Genes (7): CCN3 FADD PTGER4 SPTA1 TP53BP1 TRIL UNC93B1
Column: Data_Sheet_1.xlsx-S6-Unnamed_890
Caption: = 125 and GSE57495 (n = 63), were utilized as the external validation cohorts (**Supplementary Table S1**)  Click here for additional data file

Genes (7): AICDA C1S DEFB126 PJA2 PNP SRC TNFRSF18
Column: Data_Sheet_1.xlsx-S6-Unnamed_891
Caption: = 125 and GSE57495 (n = 63), were utilized as the external validation cohorts (**Supplementary Table S1**)  Click here for additional data file

Genes (6): BRAF C2 CAMK2D NPPA NR1H4 TNFRSF11A
Column: Data_Sheet_1.xlsx-S6-Unnamed_892
Caption: = 125 and GSE57495 (n = 63), were utilized as the external validation cohorts (**Supplementary Table S1**)  Click here for additional data file

Genes (6): C3 CDC42 IL36R NPY5R TLR10 ZFP36L1
Column: Data_Sheet_1.xlsx-S6-Unnamed_893
Caption: = 125 and GSE57495 (n = 63), were utilized as the external validation cohorts (**Supplementary Table S1**)  Click here for additional data file

Genes (6): CAMK2G HSP90B1 IL18R1 NRAS PTK2 STAT1
Column: Data_Sheet_1.xlsx-S6-Unnamed_894
Caption: = 125 and GSE57495 (n = 63), were utilized as the external validation cohorts (**Supplementary Table S1**)  Click here for additional data file

Genes (6): KAT2B MAVS ROR2 STAT3 TRAF2 TRIM56
Column: Data_Sheet_1.xlsx-S6-Unnamed_895
Caption: = 125 and GSE57495 (n = 63), were utilized as the external validation cohorts (**Supplementary Table S1**)  Click here for additional data file

Genes (6): CAMP LDB1 LRRC7 ORM1 STAT5B TRAF3
Column: Data_Sheet_1.xlsx-S6-Unnamed_896
Caption: = 125 and GSE57495 (n = 63), were utilized as the external validation cohorts (**Supplementary Table S1**)  Click here for additional data file

Genes (6): ARHGEF7 CAPZA1 COL20A1 ORM2 STAT6 TRAF6
Column: Data_Sheet_1.xlsx-S6-Unnamed_897
Caption: = 125 and GSE57495 (n = 63), were utilized as the external validation cohorts (**Supplementary Table S1**)  Click here for additional data file

Genes (6): C3AR1 CAPZA2 GPAM P2RX4 STK11 VNN1
Column: Data_Sheet_1.xlsx-S6-Unnamed_898
Caption: = 125 and GSE57495 (n = 63), were utilized as the external validation cohorts (**Supplementary Table S1**)  Click here for additional data file

Genes (5): C4A P2RX7 QSOX1 SGPL1 STX4
Column: Data_Sheet_1.xlsx-S6-Unnamed_899
Caption: = 125 and GSE57495 (n = 63), were utilized as the external validation cohorts (**Supplementary Table S1**)  Click here for additional data file

Genes (6): AP3D1 C4B CASP1 PTPN6 SERPINE1 STXBP1
Column: Data_Sheet_1.xlsx-S6-Unnamed_900
Caption: = 125 and GSE57495 (n = 63), were utilized as the external validation cohorts (**Supplementary Table S1**)  Click here for additional data file

Genes (5): C4BPA H3C7 PAK1 SLAMF7 STXBP2
Column: Data_Sheet_1.xlsx-S6-Unnamed_901
Caption: = 125 and GSE57495 (n = 63), were utilized as the external validation cohorts (**Supplementary Table S1**)  Click here for additional data file

Genes (5): BST1 C4BPB IL20 RAP2C SERPINB12
Column: Data_Sheet_1.xlsx-S6-Unnamed_902
Caption: = 125 and GSE57495 (n = 63), were utilized as the external validation cohorts (**Supplementary Table S1**)  Click here for additional data file

Genes (5): C5 PAK2 PTPRB VAMP7 WNT3A
Column: Data_Sheet_1.xlsx-S6-Unnamed_903
Caption: = 125 and GSE57495 (n = 63), were utilized as the external validation cohorts (**Supplementary Table S1**)  Click here for additional data file

Genes (5): MUC5B PAK3 PGLYRP1 PTPRC XCL2
Column: Data_Sheet_1.xlsx-S6-Unnamed_904
Caption: = 125 and GSE57495 (n = 63), were utilized as the external validation cohorts (**Supplementary Table S1**)  Click here for additional data file

Genes (6): C5AR1 H2BC21 PAWR PTPRJ RNF8 SYK
Column: Data_Sheet_1.xlsx-S6-Unnamed_905
Caption: = 125 and GSE57495 (n = 63), were utilized as the external validation cohorts (**Supplementary Table S1**)  Click here for additional data file

Genes (6): C6 PARP9 PAX5 PTPRN2 TAC1 ZNF160
Column: Data_Sheet_1.xlsx-S6-Unnamed_906
Caption: = 125 and GSE57495 (n = 63), were utilized as the external validation cohorts (**Supplementary Table S1**)  Click here for additional data file

Genes (6): ADAM17 ARTN CASP4 PTX3 TNFSF4 TRAT1
Column: Data_Sheet_1.xlsx-S6-Unnamed_907
Caption: = 125 and GSE57495 (n = 63), were utilized as the external validation cohorts (**Supplementary Table S1**)  Click here for additional data file

Genes (6): ASH2L CCR2 CLEC4A ITCH MAP3K7 PVR
Column: Data_Sheet_1.xlsx-S6-Unnamed_908
Caption: = 125 and GSE57495 (n = 63), were utilized as the external validation cohorts (**Supplementary Table S1**)  Click here for additional data file

Genes (6): CASP8 NECTIN2 PCBP2 SART1 SFTPA2 TAL1
Column: Data_Sheet_1.xlsx-S6-Unnamed_909
Caption: = 125 and GSE57495 (n = 63), were utilized as the external validation cohorts (**Supplementary Table S1**)  Click here for additional data file

Genes (6): BTK DNAJA3 FOXP3 NLRC5 PYGB TXK
Column: Data_Sheet_1.xlsx-S6-Unnamed_910
Caption: = 125 and GSE57495 (n = 63), were utilized as the external validation cohorts (**Supplementary Table S1**)  Click here for additional data file

Genes (6): ACVR1B BTN1A1 C7 EXOSC3 PYGL RNF135
Column: Data_Sheet_1.xlsx-S6-Unnamed_911
Caption: = 125 and GSE57495 (n = 63), were utilized as the external validation cohorts (**Supplementary Table S1**)  Click here for additional data file

Genes (6): CARD11 KRT75 TEC TRAPPC1 TYRO3 ZBTB7B
Column: Data_Sheet_1.xlsx-S6-Unnamed_912
Caption: = 125 and GSE57495 (n = 63), were utilized as the external validation cohorts (**Supplementary Table S1**)  Click here for additional data file

Genes (6): ACOD1 CD1D CUL1 GAL SELENOK TFRC
Column: Data_Sheet_1.xlsx-S6-Unnamed_913
Caption: = 125 and GSE57495 (n = 63), were utilized as the external validation cohorts (**Supplementary Table S1**)  Click here for additional data file

Genes (6): IRAK4 RAB3A RLIG1 RNASE7 TGFB1 TYROBP
Column: Data_Sheet_1.xlsx-S6-Unnamed_914
Caption: = 125 and GSE57495 (n = 63), were utilized as the external validation cohorts (**Supplementary Table S1**)  Click here for additional data file

Genes (5): C8A CCNB2 HAVCR2 TGFB2 ZNF580
Column: Data_Sheet_1.xlsx-S6-Unnamed_915
Caption: = 125 and GSE57495 (n = 63), were utilized as the external validation cohorts (**Supplementary Table S1**)  Click here for additional data file

Genes (5): IKBKG LEF1 RAB6A TGFBR2 UBA52
Column: Data_Sheet_1.xlsx-S6-Unnamed_916
Caption: = 125 and GSE57495 (n = 63), were utilized as the external validation cohorts (**Supplementary Table S1**)  Click here for additional data file

Genes (6): CD2 HERC5 IFITM1 RAB27A THBS1 UBB
Column: Data_Sheet_1.xlsx-S6-Unnamed_917
Caption: = 125 and GSE57495 (n = 63), were utilized as the external validation cohorts (**Supplementary Table S1**)  Click here for additional data file

Genes (6): CD3D CLDN18 H2BC12 RAB5C THBS4 UBC
Column: Data_Sheet_1.xlsx-S6-Unnamed_918
Caption: = 125 and GSE57495 (n = 63), were utilized as the external validation cohorts (**Supplementary Table S1**)  Click here for additional data file

Genes (6): C8B MZB1 RAC1 RSAD2 THPO TRIM5
Column: Data_Sheet_1.xlsx-S6-Unnamed_919
Caption: = 125 and GSE57495 (n = 63), were utilized as the external validation cohorts (**Supplementary Table S1**)  Click here for additional data file

Genes (6): C1RL EXO1 RAC2 THY1 UBE2D1 ZCCHC3
Column: Data_Sheet_1.xlsx-S6-Unnamed_920
Caption: = 125 and GSE57495 (n = 63), were utilized as the external validation cohorts (**Supplementary Table S1**)  Click here for additional data file

Genes (6): APOL1 CD3E KLF10 RAP1A TLR7 UBE2D2
Column: Data_Sheet_1.xlsx-S6-Unnamed_921
Caption: = 125 and GSE57495 (n = 63), were utilized as the external validation cohorts (**Supplementary Table S1**)  Click here for additional data file

Genes (6): C1QBP CD320 CD3G FCN3 IL21 UBE2D3
Column: Data_Sheet_1.xlsx-S6-Unnamed_922
Caption: = 125 and GSE57495 (n = 63), were utilized as the external validation cohorts (**Supplementary Table S1**)  Click here for additional data file

Genes (6): ACVR2A C8G PIAS1 RAP1B TLR1 TLR8
Column: Data_Sheet_1.xlsx-S6-Unnamed_923
Caption: = 125 and GSE57495 (n = 63), were utilized as the external validation cohorts (**Supplementary Table S1**)  Click here for additional data file

Genes (6): CAV1 CD4 RAP2B SPG21 TLR2 UBE2N
Column: Data_Sheet_1.xlsx-S6-Unnamed_924
Caption: = 125 and GSE57495 (n = 63), were utilized as the external validation cohorts (**Supplementary Table S1**)  Click here for additional data file

Genes (6): CD8A OASL PDCD1 RARA TLR3 UBE2V1
Column: Data_Sheet_1.xlsx-S6-Unnamed_925
Caption: = 125 and GSE57495 (n = 63), were utilized as the external validation cohorts (**Supplementary Table S1**)  Click here for additional data file

Genes (6): MFHAS1 PDCD2 RBP4 SOCS1 SUMO1 TLR4
Column: Data_Sheet_1.xlsx-S6-Unnamed_926
Caption: = 125 and GSE57495 (n = 63), were utilized as the external validation cohorts (**Supplementary Table S1**)  Click here for additional data file

Genes (6): ACTG1 BCL2 C9 GPR55 KLRF1 MARCO
Column: Data_Sheet_1.xlsx-S6-Unnamed_927
Caption: = 125 and GSE57495 (n = 63), were utilized as the external validation cohorts (**Supplementary Table S1**)  Click here for additional data file

Genes (6): CD19 PDE4B RELA RIPK1 SERPING1 UFD1
Column: Data_Sheet_1.xlsx-S6-Unnamed_928
Caption: = 125 and GSE57495 (n = 63), were utilized as the external validation cohorts (**Supplementary Table S1**)  Click here for additional data file

Genes (6): ADAM15 CD83 RELB SCARA3 TLR5 UNG
Column: Data_Sheet_1.xlsx-S6-Unnamed_929
Caption: = 125 and GSE57495 (n = 63), were utilized as the external validation cohorts (**Supplementary Table S1**)  Click here for additional data file

Genes (6): ACTB KLF4 NR1H2 PDE4D TNFRSF14 TSPAN6
Column: Data_Sheet_1.xlsx-S6-Unnamed_930
Caption: = 125 and GSE57495 (n = 63), were utilized as the external validation cohorts (**Supplementary Table S1**)  Click here for additional data file

Genes (6): ARMC6 BCL3 C1QA RIPK2 VAV1 YTHDF2
Column: Data_Sheet_1.xlsx-S6-Unnamed_931
Caption: = 125 and GSE57495 (n = 63), were utilized as the external validation cohorts (**Supplementary Table S1**)  Click here for additional data file

Genes (6): ADIPOQ FADD NCKIPSD RNASE2 TNF VAV2
Column: Data_Sheet_1.xlsx-S6-Unnamed_932
Caption: = 125 and GSE57495 (n = 63), were utilized as the external validation cohorts (**Supplementary Table S1**)  Click here for additional data file

Genes (6): CD27 IL23A RIOK3 RNASE3 TNFAIP3 VCAM1
Column: Data_Sheet_1.xlsx-S6-Unnamed_933
Caption: = 125 and GSE57495 (n = 63), were utilized as the external validation cohorts (**Supplementary Table S1**)  Click here for additional data file

Genes (6): ATP5IF1 C1QB CYRIB EZR IL18RAP RNASE6
Column: Data_Sheet_1.xlsx-S6-Unnamed_934
Caption: = 125 and GSE57495 (n = 63), were utilized as the external validation cohorts (**Supplementary Table S1**)  Click here for additional data file

Genes (6): BCL6 C1QC CD101 IL36R KLF13 VTN
Column: Data_Sheet_1.xlsx-S6-Unnamed_935
Caption: = 125 and GSE57495 (n = 63), were utilized as the external validation cohorts (**Supplementary Table S1**)  Click here for additional data file

Genes (6): C1R CD28 CD84 ENPP3 RNASEL WAS
Column: Data_Sheet_1.xlsx-S6-Unnamed_936
Caption: = 125 and GSE57495 (n = 63), were utilized as the external validation cohorts (**Supplementary Table S1**)  Click here for additional data file

Genes (6): APOBEC3G PDPK1 SFXN1 TP53BP1 VNN1 WIPF1
Column: Data_Sheet_1.xlsx-S6-Unnamed_937
Caption: = 125 and GSE57495 (n = 63), were utilized as the external validation cohorts (**Supplementary Table S1**)  Click here for additional data file

Genes (6): AGBL5 C1S CD80 GPRC5B LAT2 TRIM4
Column: Data_Sheet_1.xlsx-S6-Unnamed_938
Caption: = 125 and GSE57495 (n = 63), were utilized as the external validation cohorts (**Supplementary Table S1**)  Click here for additional data file

Genes (6): ABCE1 BCL10 C2 CD244 CD86 NSD2
Column: Data_Sheet_1.xlsx-S6-Unnamed_939
Caption: = 125 and GSE57495 (n = 63), were utilized as the external validation cohorts (**Supplementary Table S1**)  Click here for additional data file

Genes (6): C3 ERAP1 KYNU ROCK1 TNFSF8 WNT5A
Column: Data_Sheet_1.xlsx-S6-Unnamed_940
Caption: = 125 and GSE57495 (n = 63), were utilized as the external validation cohorts (**Supplementary Table S1**)  Click here for additional data file

Genes (6): BTRC HSP90B1 ITM2A PF4 RORA XBP1
Column: Data_Sheet_1.xlsx-S6-Unnamed_941
Caption: = 125 and GSE57495 (n = 63), were utilized as the external validation cohorts (**Supplementary Table S1**)  Click here for additional data file

Genes (6): CFP H2BC11 HAND2 RORC TRAF2 XRCC5
Column: Data_Sheet_1.xlsx-S6-Unnamed_942
Caption: = 125 and GSE57495 (n = 63), were utilized as the external validation cohorts (**Supplementary Table S1**)  Click here for additional data file

Genes (6): BCR IL27RA PGC SIGLEC10 TRAF3 YES1
Column: Data_Sheet_1.xlsx-S6-Unnamed_943
Caption: = 125 and GSE57495 (n = 63), were utilized as the external validation cohorts (**Supplementary Table S1**)  Click here for additional data file

Genes (6): CD34 PGF SCART1 TRAF6 TRIM15 ZAP70
Column: Data_Sheet_1.xlsx-S6-Unnamed_944
Caption: = 125 and GSE57495 (n = 63), were utilized as the external validation cohorts (**Supplementary Table S1**)  Click here for additional data file

Genes (6): ATG5 C3AR1 CACNA1F PGLYRP1 PHB1 RPS19
Column: Data_Sheet_1.xlsx-S6-Unnamed_945
Caption: = 125 and GSE57495 (n = 63), were utilized as the external validation cohorts (**Supplementary Table S1**)  Click here for additional data file

Genes (6): C4A PSMF1 S100A7 SERPINB9 SOCS3 ZP3
Column: Data_Sheet_1.xlsx-S6-Unnamed_946
Caption: = 125 and GSE57495 (n = 63), were utilized as the external validation cohorts (**Supplementary Table S1**)  Click here for additional data file

Genes (6): C4B CD40 LRP8 OTULIN PIGR S100A8
Column: Data_Sheet_1.xlsx-S6-Unnamed_947
Caption: = 125 and GSE57495 (n = 63), were utilized as the external validation cohorts (**Supplementary Table S1**)  Click here for additional data file

Genes (6): C4BPA CACNB3 PIK3C3 PSTPIP1 S100A9 SOX13
Column: Data_Sheet_1.xlsx-S6-Unnamed_948
Caption: = 125 and GSE57495 (n = 63), were utilized as the external validation cohorts (**Supplementary Table S1**)  Click here for additional data file

Genes (6): C4BPB CD40LG CLDN1 FZD5 PIK3CA S100A11
Column: Data_Sheet_1.xlsx-S6-Unnamed_949
Caption: = 125 and GSE57495 (n = 63), were utilized as the external validation cohorts (**Supplementary Table S1**)  Click here for additional data file

Genes (6): C5 CARTPT MAPKAPK3 PIK3CB S100A12 USP14
Column: Data_Sheet_1.xlsx-S6-Unnamed_950
Caption: = 125 and GSE57495 (n = 63), were utilized as the external validation cohorts (**Supplementary Table S1**)  Click here for additional data file

Genes (6): COLEC11 ISG15 MUC5B NMI PIK3CD S100A13
Column: Data_Sheet_1.xlsx-S6-Unnamed_951
Caption: = 125 and GSE57495 (n = 63), were utilized as the external validation cohorts (**Supplementary Table S1**)  Click here for additional data file

Genes (6): C5AR1 CD1D CUEDC2 PIK3R1 S100P SH3PXD2A
Column: Data_Sheet_1.xlsx-S6-Unnamed_952
Caption: = 125 and GSE57495 (n = 63), were utilized as the external validation cohorts (**Supplementary Table S1**)  Click here for additional data file

Genes (6): C6 CFB FNIP1 PIK3R2 PVRIG RSAD2
Column: Data_Sheet_1.xlsx-S6-Unnamed_953
Caption: = 125 and GSE57495 (n = 63), were utilized as the external validation cohorts (**Supplementary Table S1**)  Click here for additional data file

Genes (6): ARHGEF2 CTR9 DHX58 PLA2G1B SERPINB3 TNFSF4
Column: Data_Sheet_1.xlsx-S6-Unnamed_954
Caption: = 125 and GSE57495 (n = 63), were utilized as the external validation cohorts (**Supplementary Table S1**)  Click here for additional data file

Genes (6): CCR2 DDX21 PLA2G5 SERPINB4 SOCS5 TNIP2
Column: Data_Sheet_1.xlsx-S6-Unnamed_955
Caption: = 125 and GSE57495 (n = 63), were utilized as the external validation cohorts (**Supplementary Table S1**)  Click here for additional data file

Genes (6): BAG6 CD6 CD74 CEACAM1 IL17D SFTPA2
Column: Data_Sheet_1.xlsx-S6-Unnamed_956
Caption: = 125 and GSE57495 (n = 63), were utilized as the external validation cohorts (**Supplementary Table S1**)  Click here for additional data file

Genes (6): CCL3 CD79A RPS6KA5 TNFRSF4 UBASH3A ULBP3
Column: Data_Sheet_1.xlsx-S6-Unnamed_957
Caption: = 125 and GSE57495 (n = 63), were utilized as the external validation cohorts (**Supplementary Table S1**)  Click here for additional data file

Genes (6): CCL19 DCAF1 MFHAS1 MUL1 PLCG1 TXK
Column: Data_Sheet_1.xlsx-S6-Unnamed_958
Caption: = 125 and GSE57495 (n = 63), were utilized as the external validation cohorts (**Supplementary Table S1**)  Click here for additional data file

Genes (6): C7 CXCL6 MAPKAPK2 NLRX1 PLCG2 SART3
Column: Data_Sheet_1.xlsx-S6-Unnamed_959
Caption: = 125 and GSE57495 (n = 63), were utilized as the external validation cohorts (**Supplementary Table S1**)  Click here for additional data file

Genes (6): HDAC9 PLD2 TIFA TYRO3 VTCN1 XCL1
Column: Data_Sheet_1.xlsx-S6-Unnamed_960
Caption: = 125 and GSE57495 (n = 63), were utilized as the external validation cohorts (**Supplementary Table S1**)  Click here for additional data file

Genes (6): ACOD1 BPIFB1 PLSCR1 SDCBP SETD1A TREML2
Column: Data_Sheet_1.xlsx-S6-Unnamed_961
Caption: = 125 and GSE57495 (n = 63), were utilized as the external validation cohorts (**Supplementary Table S1**)  Click here for additional data file

Genes (6): ATP6AP1 BTNL8 CD14 CD79B FAM111A TYROBP
Column: Data_Sheet_1.xlsx-S6-Unnamed_962
Caption: = 125 and GSE57495 (n = 63), were utilized as the external validation cohorts (**Supplementary Table S1**)  Click here for additional data file

Genes (6): ATAD5 C8A GPATCH3 IL20RB KMT2B VAMP3
Column: Data_Sheet_1.xlsx-S6-Unnamed_963
Caption: = 125 and GSE57495 (n = 63), were utilized as the external validation cohorts (**Supplementary Table S1**)  Click here for additional data file

Genes (6): CLEC6A ELMO2 HDAC4 TLR9 TNIP3 UBA52
Column: Data_Sheet_1.xlsx-S6-Unnamed_964
Caption: = 125 and GSE57495 (n = 63), were utilized as the external validation cohorts (**Supplementary Table S1**)  Click here for additional data file

Genes (6): CALM1 MUC16 SEC14L1 TOX TREM2 UBB
Column: Data_Sheet_1.xlsx-S6-Unnamed_965
Caption: = 125 and GSE57495 (n = 63), were utilized as the external validation cohorts (**Supplementary Table S1**)  Click here for additional data file

Genes (6): MYO1G NCR2 NR4A3 RASSF2 TREM1 UBC
Column: Data_Sheet_1.xlsx-S6-Unnamed_966
Caption: = 125 and GSE57495 (n = 63), were utilized as the external validation cohorts (**Supplementary Table S1**)  Click here for additional data file

Genes (6): C8B MELK NCR1 SELL SIAE ZC3H12A
Column: Data_Sheet_1.xlsx-S6-Unnamed_967
Caption: = 125 and GSE57495 (n = 63), were utilized as the external validation cohorts (**Supplementary Table S1**)  Click here for additional data file

Genes (6): AIM2 ALPK1 RTP4 SASH3 TESPA1 UBE2D1
Column: Data_Sheet_1.xlsx-S6-Unnamed_968
Caption: = 125 and GSE57495 (n = 63), were utilized as the external validation cohorts (**Supplementary Table S1**)  Click here for additional data file

Genes (6): LY86 RNF216 TMBIM1 UBE2D2 ULBP2 ZBTB24
Column: Data_Sheet_1.xlsx-S6-Unnamed_969
Caption: = 125 and GSE57495 (n = 63), were utilized as the external validation cohorts (**Supplementary Table S1**)  Click here for additional data file

Genes (6): CD36 GAB2 NOD2 PUS7 UBE2D3 ULBP1
Column: Data_Sheet_1.xlsx-S6-Unnamed_970
Caption: = 125 and GSE57495 (n = 63), were utilized as the external validation cohorts (**Supplementary Table S1**)  Click here for additional data file

Genes (6): C8G CD276 FARP2 IFIH1 SHLD2 STX8
Column: Data_Sheet_1.xlsx-S6-Unnamed_971
Caption: = 125 and GSE57495 (n = 63), were utilized as the external validation cohorts (**Supplementary Table S1**)  Click here for additional data file

Genes (6): CARD9 NDFIP1 PSMD6 PSMF1 RC3H2 UBE2N
Column: Data_Sheet_1.xlsx-S6-Unnamed_972
Caption: = 125 and GSE57495 (n = 63), were utilized as the external validation cohorts (**Supplementary Table S1**)  Click here for additional data file

Genes (6): MAFB NR1D1 POU4F1 SEMA4A UBE2V1 ZBP1
Column: Data_Sheet_1.xlsx-S6-Unnamed_973
Caption: = 125 and GSE57495 (n = 63), were utilized as the external validation cohorts (**Supplementary Table S1**)  Click here for additional data file

Genes (6): C9 CD40 COLEC12 NFKBIZ POU4F2 WDR1
Column: Data_Sheet_1.xlsx-S6-Unnamed_974
Caption: = 125 and GSE57495 (n = 63), were utilized as the external validation cohorts (**Supplementary Table S1**)  Click here for additional data file

Genes (6): APOBEC3B ARHGAP9 CDC42 CFHR5 PAF1 UFD1
Column: Data_Sheet_1.xlsx-S6-Unnamed_975
Caption: = 125 and GSE57495 (n = 63), were utilized as the external validation cohorts (**Supplementary Table S1**)  Click here for additional data file

Genes (6): CD44 MMP25 PARP14 THOC1 UNC93B1 UNG
Column: Data_Sheet_1.xlsx-S6-Unnamed_976
Caption: = 125 and GSE57495 (n = 63), were utilized as the external validation cohorts (**Supplementary Table S1**)  Click here for additional data file

Genes (6): CD47 MADCAM1 PPARG PTBP3 VAV1 WIPF3
Column: Data_Sheet_1.xlsx-S6-Unnamed_977
Caption: = 125 and GSE57495 (n = 63), were utilized as the external validation cohorts (**Supplementary Table S1**)  Click here for additional data file

Genes (5): ISG15 P4HTM SKP2 TLR10 VAV2
Column: Data_Sheet_1.xlsx-S6-Unnamed_978
Caption: = 125 and GSE57495 (n = 63), were utilized as the external validation cohorts (**Supplementary Table S1**)  Click here for additional data file

Genes (5): IKBKE MED1 PARP9 SLAMF1 VCAM1
Column: Data_Sheet_1.xlsx-S6-Unnamed_979
Caption: = 125 and GSE57495 (n = 63), were utilized as the external validation cohorts (**Supplementary Table S1**)  Click here for additional data file

Genes (5): LRRC14 OTUD4 PLA2G6 SLC2A5 VEGFB
Column: Data_Sheet_1.xlsx-S6-Unnamed_981
Caption: = 125 and GSE57495 (n = 63), were utilized as the external validation cohorts (**Supplementary Table S1**)  Click here for additional data file

Genes (5): CASP8 PUM1 SFTPA1 TRIM44 VEGFC
Column: Data_Sheet_1.xlsx-S6-Unnamed_982
Caption: = 125 and GSE57495 (n = 63), were utilized as the external validation cohorts (**Supplementary Table S1**)  Click here for additional data file

Genes (5): EZR PRAM1 SLC11A1 TBKBP1 TRPM4
Column: Data_Sheet_1.xlsx-S6-Unnamed_983
Caption: = 125 and GSE57495 (n = 63), were utilized as the external validation cohorts (**Supplementary Table S1**)  Click here for additional data file

Genes (5): MATR3 NCAPG2 NLRC5 SLPI VTN
Column: Data_Sheet_1.xlsx-S6-Unnamed_984
Caption: = 125 and GSE57495 (n = 63), were utilized as the external validation cohorts (**Supplementary Table S1**)  Click here for additional data file

Genes (5): LAX1 POLR3D STX7 TRIM14 WAS
Column: Data_Sheet_1.xlsx-S6-Unnamed_985
Caption: = 125 and GSE57495 (n = 63), were utilized as the external validation cohorts (**Supplementary Table S1**)  Click here for additional data file

Genes (5): LIME1 PSMD6 SLA2 SNAP25 WIPF1
Column: Data_Sheet_1.xlsx-S6-Unnamed_986
Caption: = 125 and GSE57495 (n = 63), were utilized as the external validation cohorts (**Supplementary Table S1**)  Click here for additional data file

Genes (5): BNIP3 LAT2 RNF125 RNF135 TRIL
Column: Data_Sheet_1.xlsx-S6-Unnamed_987
Caption: = 125 and GSE57495 (n = 63), were utilized as the external validation cohorts (**Supplementary Table S1**)  Click here for additional data file

Genes (5): BNIP3L CARD11 NSD2 PJA2 PPM1B
Column: Data_Sheet_1.xlsx-S6-Unnamed_988
Caption: = 125 and GSE57495 (n = 63), were utilized as the external validation cohorts (**Supplementary Table S1**)  Click here for additional data file

Genes (5): CUL1 NR1H4 SPN TESC WNT5A
Column: Data_Sheet_1.xlsx-S6-Unnamed_989
Caption: = 125 and GSE57495 (n = 63), were utilized as the external validation cohorts (**Supplementary Table S1**)  Click here for additional data file

Paper: PMC7545319 (part 10 of 10)
